Paper: PMC7589994
Source: Rummagene, which extracts columns of genes from supplementary tables. Genes are given as human symbols even where the study used another organism, and not in the table's order.

Column: cells-09-02321.nxml--Expression
Caption: sirtuins have been proposed as new therapeutic targets for the treatment of liver fibrosis (**Table 2**)  HDACs expression in experimental models of liver fibrosisIncreased expressionHDAC2HDAC8HDAC4HDAC5HDAC9HDAC6SIRT2HDAC11Decreased expressionHDAC10SIRT1SIRT3SIRT4SIRT6
Genes (13): HDAC10, HDAC11, HDAC2, HDAC4, HDAC5, HDAC6, HDAC8, HDAC9, SIRT1, SIRT2, SIRT3, SIRT4, SIRT6
